Paper: PMC12453144
Gene lists read by software from the paper's tables and supplementary files (Rummagene). Names were converted to human gene symbols, whatever the organism studied; row order is not kept.

Column: v1.xml-Table_2-Gene
Genes (6): CRHR1, FKBP5, HSP90AA1, NR3C1, NR3C2, POMC
